Paper: PMC9618789
Source: Rummagene, which extracts columns of genes from supplementary tables. Genes are given as human symbols even where the study used another organism, and not in the table's order.

Column: mmc3.xlsx-Sheet1-Supplementary_Table_2
Caption: Multimedia component 3
Genes (5): ALB HNF4A PDX1 INS AFP
